Paper: PMC9640711
Gene lists read by software from the paper's tables and supplementary files (Rummagene). Names were converted to human gene symbols, whatever the organism studied; row order is not kept.

Column: 41467_2022_32908_MOESM3_ESM.xlsx-Supplementary_Fig_3e-Unnamed_1
Genes (7): COX5A MT-CO1 MT-CO3 MT-ND6 NDUFB8 NR4A2 SDHB
